Paper: PMC5830835
Source: Rummagene, which extracts columns of genes from supplementary tables. Genes are given as human symbols even where the study used another organism, and not in the table's order.

Column: CMJ-131-480.nxml--Gene_name
Caption: vitiligo, 71 (23 upregulated and 48 downregulated) proteins were found to be differentially expressed [**Supplementary Table 5**]  Differentially expressed proteins occurring in PV compared with SVIGHMCOTL1IGHV3-74JCHAINIGHDIGKV1-8CD5LSHBGIGHV1-18IGHA1GCS100A8S100A9ACTBIGLC2SERPINA1C4BORM1C4AORM2MAN1A1KRT6BITIH1SERPINA3PON1ITIH4C8BFBLN1VWFKRT16CRPHBG1LPAHBBKRT9ITIH2CFHR2ECM1KRT1APOA1SERPIND1CKMAPOC4PCYOX1KNG1GSNC9RBM44SERPINA4SERPINF1APOC3APODCPSERPING1APOA4PZPF13BQSOX1FCN3FN1APOEHPR
Genes (55): ACTB, APOA1, APOA4, APOC3, APOC4, APOD, APOE, C4A, C4B, C8B, C9, CD5L, CFHR2, CKM, COTL1, CP, CRP, ECM1, F13B, FBLN1, FCN3, FN1, GC, GSN, HBB, HBG1, HPR, ITIH1, ITIH2, ITIH4, JCHAIN, KNG1, KRT1, KRT16, KRT6B, KRT9, LPA, MAN1A1, ORM1, ORM2, PCYOX1, PON1, PZP, QSOX1, RBM44, S100A8, S100A9, SERPINA1, SERPINA3, SERPINA4, SERPIND1, SERPINF1, SERPING1, SHBG, VWF
